Source: Rummagene, which extracts columns of genes from supplementary tables. Genes are given as human symbols even where the study used another organism, and not in the table's order.

Genes (125): AXL BEX3 SEMA3F ESM1 CSF2RB PGF NAP1L4 CXCL16 PLAU CCL13 MMP9 LCP1 PTGER2 VEGFA TUBGCP2 IGFBP3 CD55 CSF1 ANGPTL4 CXCL2 WNT16 ICAM1 IL6ST INHA TNFRSF1B MIF IGFBP7 CCL4 MMP10 CXCL12 TNFRSF10C JUN CCL8 VGF CXCL10 GDF15 SPP1 IGFBP1 KITLG CTSB IL32 PTGES C3 SCAMP4 CCL5 CCL3 CCL7 FGF7 CCL26 CCL3L3 IL15 IL18 ITPKA CCL2 WNT2 SERPINE1 EGF VEGFC CCL24 NRG1 FAS ACVR1B TIMP2 CXCL8 IL1B PECAM1 PLAUR IL13 MMP1 CXCR2 FGF2 CD9 PAPPA EGFR IGFBP6 IL6 FGF1 GEM PTBP1 CCL1 SPX ETS2 TNFRSF11B IGF1 TNF IL2 AREG CCL20 BMP2 EREG HMGB1 CXCL3 ICAM3 GMFG PLAT IL1A CSF2 PIGF IQGAP2 SERPINB4 HGF MMP13 MMP14 CCL16 ANGPT1 IL10 CXCL1 IL7 MMP12 BMP6 DKK1 SERPINE2 IGFBP5 SELPLG MMP2 EDN1 ITGA2 CST4 ANG IGFBP4 CTNNB1 MMP3 RPS6KA5 TNFRSF1A IGFBP2
Column: Table1.DOCX-0-Gene_human
Caption: Click here for additional data file

Paper: PMC10213971
